Source: Rummagene, which extracts columns of genes from supplementary tables. Genes are given as human symbols even where the study used another organism, and not in the table's order.

Genes (11): ABCG2 EGFR GDNF KRT14 KRT15 KRT19 KRT3 KRT4 KRT7 NGF NGFR
Column: v1.xml-TABLE_1-Molecular_markers

Paper: PMC8317437
